Paper: PMC9482155
Source: Rummagene, which extracts columns of genes from supplementary tables. Genes are given as human symbols even where the study used another organism, and not in the table's order.

Column: 13148_2022_1335_MOESM1_ESM.docx-2-Nearest_gene
Caption: raw RRBS (reduced representation bisulfite sequencing) data is explained in details in Additional file **1**  Additional file 1. Supplementary data
Genes (24): AACS ARRDC2 ATP10A BNIP3 CCL27 CRYBG2 GDF6 GPR84 HSD17B1 KAZALD1 NFIL3 PER1 PRPH PXDN RCCD1 SLC22A31 SLC35F3 SP8 TMEM52B TRADD WFIKKN1 WHRN ZC3H18 ZNF778
